Gene lists read by software from the paper's tables and supplementary files (Rummagene). Names were converted to human gene symbols, whatever the organism studied; row order is not kept.

Genes (10): LGALS3BP, DMKN, SORD, DRAM1, TNFSF13B, RHOT1, ANG, LIG1, PLSCR2, IFITM2
Column: 41598_2020_Article_70616.nxml--Without_overlap
Caption: and identities of target genes were confirmed. Details of primers are provided in Table **3**  Bovine specific oligonucleotide forward and reverse primer sequences (5′-3′), primer efficiency in the standard curve and amplicon length of the genes evaluated on qPCRA2MANGBPICLEC3BCR1DMKNDRAM1IFI44IFI6IFITM2LGALS3BPLIG1LOC100139209OAS2PLSCR2RHOT1RSAD2SIGLEC1SORDTNFSF13B

Genes (10): OAS2, IFI6, RSAD2, C1R, IFI44, CLEC3B, A2M, BPI, SLCO2B1, SIGLEC1
Column: 41598_2020_Article_70616.nxml--Greatest_Log_FC

Genes (9): RSAD2, TNFSF13B, IFI6, DMKN, LGALS3BP, IFI44, IFITM2, OAS2, CLEC3B
Column: 41598_2020_Article_70616.nxml--Endpoint

Genes (19): TNFSF13B, ANG, OAS2, A2M, RHOT1, CLEC3B, BPI, DMKN, SORD, LGALS3BP, PLSCR2, IFI6, IFITM2, IFI44, SIGLEC1, DRAM1, RSAD2, LIG1, CR1
Column: 41598_2020_Article_70616.nxml--Target_name

Paper: PMC7426272
